Source: Rummagene, which extracts columns of genes from supplementary tables. Genes are given as human symbols even where the study used another organism, and not in the table's order.

Genes (9): CTNNBL1, FTO, GNPDA2, KCTD15, MC4R, MTCH2, NEGR1, SH2B1, TMEM18
Column: v1.xml-Table_3-Nearest_Gene

Paper: PMC3561470
